Paper: PMC7354281
Gene lists read by software from the paper's tables and supplementary files (Rummagene). Names were converted to human gene symbols, whatever the organism studied; row order is not kept.

Column: 403_2019_2000_MOESM2_ESM.xlsx-up-regulated_genes-Gene_Names
Caption: Supplementary file2 (XLSX 25 kb)
Genes (532): SIRPB2 NOD1 ELF3 SAPCD1 NHLRC2 NPIPB4 RIPPLY3 MROH8 CCL25 CDK5 THEM4 PDE8B ARHGAP18 H3C14 TIGIT PRDM8 CFAP45 SRCIN1 NUDCD1 ZBTB37 DDX43 CCDC33 CPLANE2 PRPH2 CPEB3 HMGCLL1 HMX2 ARSL FGF12 NPTX2 SLC28A3 GHRL DDR1 IRX4 ALDH1B1 LRG1 SHTN1 DNAAF3 SUSD1 AMZ1 QTMAN PAQR4 FXYD2 H2AC18 CCDC144A PPP4R4 ACY3 TMEM86B CAPN9 ADHFE1 ALPK1 PRKAB2 DLL1 RFTN2 TGM5 CHST5 PFKFB3 SLA2 TAPBPL PLEKHG3 FSD2 MUC19 MYLK4 TTLL1 RASGRP4 CBY2 DLL4 ZNF30 POPDC2 TRPC5OS NEDD8-MDP1 ARHGEF26 SEMA4C SLC5A11 PLEKHH2 BMP5 MROH7 CATSPER2 SLC27A3 FNTB CNRIP1 ZNF611 RORC SLC11A1 OSGEPL1 DOC2A POGLUT2 C2CD5 ABHD14A-ACY1 NIPAL1 KIR2DL4 SIRT4 TEKTIP1 SEC14L4 ZNF488 SLC13A3 SPTBN5 CCL3L3 ZFP42 SLC5A5 MYO15A ARHGAP23 CHST14 SIAH3 PTGES3L KYAT1 IGLON5 TPBG GBGT1 TTC8 DDIT4L SYNGR3 IRAG1 TIPE2 ST6GALNAC5 GZMM SNTB1 PRICKLE4 SORBS1 SAG TTYH2 LRRCC1 ATG4A FNDC11 GPNMB TMEM191C MAB21L3 GFI1B TINAGL1 SLC3A1 PLA2G4B TMPRSS4 FRMPD1 S100A14 HOXB13 SNPH PDGFB DACT3 LATS2 H2AC19 RASSF4 PTPDC1 KLRF1 C3orf62 GPR179 ZNF571 LRIG3 EFNB1 FAM124B CLIC5 NGEF L1CAM TTC36 HACL2 ARSD SLC12A9 SCNN1A MSANTD1 PCBP3 THSD4 NHLRC4 TBC1D3C NSMCE2 OSBPL5 PANO1 ANO9 PRSS57 PELI3 EFHD1 ATP1A3 TUBA8 GSTZ1 EPPK1 TIMM8A NPIPB9 B3GNT9 KLB AMACR RUMY4 FMC1-LUC7L2 SPATA6 TYW2 RHBDF2 LEKR1 TMEM92 IFT70A HEYL KPNA2 TMEM143 MDGA2 TUBGCP5 PLCH2 R3HDML GGACT PLBD2 ADCK5 CITED1 KIR2DS1 MISO1 GIPR PLPPR4 GJC2 EPHA2 AMPH CFAP206 TUBA4A RGS5 ARHGEF40 VMO1 SNAPIN VCAN ADGRE3 SIDT1 ADAP1 KRT13 CCDC78 ATP6V1E2 ACOT4 HSFX1 CHRNB2 SLC35E4 ADAMTS12 ASTL HSPA2 AGAP1 PGAP1 ST8SIA1 COXFA4L2 ZSCAN31 PGLYRP4 PLAAT5 PSD3 SLC35G3 TRIM50 MCF2L2 EBI3 AMPD3 ZNF438 FAM25A DNAAF8 LFNG ZNF878 SULT1C2 YPEL1 XYLB PRAF2 GPR35 ATP8B3 OSMR TASL PRR5 TEDDM1 CXCL9 MUC20 SCN4B LYPD3 CXCL10 SKOR1 ESAM CYP4F22 SYNJ2BP-COX16 CLYBL ZNF157 VWDE ABCA4 TMEM220 MLANA CCDC42 C1orf115 UBA7 TSLP RNF39 TMEM91 STIMATE-MUSTN1 CRABP2 RHBDL1 GIPC2 FBXO43 RFX8 GSAP CROT AGTRAP FHDC1 GPD1 PIF1 CPAMD8 CASS4 BORA CLCN2 CAB39L C3orf80 TMEM204 TCF24 ROR1 TSPOAP1 GPC3 CASKIN2 PLXNB1 AGBL3 KCNC3 CCDC184 OCM ACOT11 LY9 BMAL1 ARL10 TEAD1 CAPN14 PSTPIP1 RCAN2 GP1BA GIMAP7 USHBP1 PPIC NXT2 C12orf76 ASB9 FCRLB ARGFX EGF CENPA TMEM88 PDE1B CAVIN1 RASAL1 PUS10 ACCS TUBB1 PLGLB1 WDR44 RBPMS AKR1C3 M1AP RSPH9 IER3 RPRM LRIT3 FAM228B FLT1 PDZK1 SPAG4 STON1-GTF2A1L FHAD1 MAGI3 PGBD3 FCN1 NUTM2B AGAP5 CNMD GDPD3 NIPAL2 CAMK2N2 NLRP7 H2BC11 CPA2 DCLK1 SPDYE6 TPH1 EHD3 FZD2 ZNF563 IDH3G CDH17 ZNF235 SLC31A2 HAL ADGRA2 SLC22A4 TTC39B TRIM6-TRIM34 GPR75-ASB3 SVEP1 CSTA LETM2 PIGBOS1 ASGR2 ACYP2 CRISPLD2 EVA1C STAT4 MAGEH1 SH2B2 POMK STAP1 COMMD3-BMI1 FCGR2A BIK KANSL1L PLCD1 RARRES2 TGIF2-RAB5IF NTNG1 NRIP2 SCIMP NIPSNAP3B IER3IP1 KLHL30 ZFR2 DISP1 SCG5 KIFC1 UBL4A LNP1 UGT8 AKR7A3 ANO2 ABRAXAS1 SUSD2 THAP8 MEGF11 CD79B ADCYAP1 TLCD4 IGSF10 ERRFI1 HSPE1-MOB4 FAM186B CRHR2 ZNF528 RHO HCAR1 AMOTL2 ERVH48-1 SRRM5 STXBP5L DNAH8 TMEM265 RHOV KIR3DL1 ICA1 MEFV HTR1D MSS51 COL19A1 SAXO2 ENPP2 C4A SUSD4 PLD2 LONRF1 RCVRN RUNDC3B SLC12A5 LMTK3 RTBDN NOTCH3 CSAG3 JPH4 IDS ADAMDEC1 EDIL3 DRD4 BATF2 ZNF619 IFT46 FBXL2 CASTOR1 BBS2 KALRN DLK2 AKTIP TIMP3 RET PSD CMTM8 GAL3ST4 CNKSR1 ZNF439 IL12A RUMY2 ZNF671 IL6R FFAR2 ASPA RASA4B SCN3B AUH CTSO HCFC1R1 TTC21A KLRG1 AGAP9 METTL27 RAET1G ZNF185 ALKBH6 AMY2B ARHGAP33 TBC1D32 SLC25A51 FBXO39 LOXL3 FPGT-TNNI3K CTSS DAPK2 DEPDC1 PIWIL4 HHIP FANCD2OS ERVW-1 TTC32 ZNF774 SLC39A11 CHI3L2 DLG2 ZNF839 MST1 SLC38A5 IL23R MYO16 H3C15 CYSLTR2 TGM1 HSF1 AVPI1 DDI2 TFPI2 SCRT1 NWD1 CXCL3 CYSRT1 BCL7B SGCZ RPL17-C18orf32 GPR155 MYOF DAB1 PRR19 ZNF837 IL40 COL9A3 ABCB6

Column: 403_2019_2000_MOESM2_ESM.xlsx-down-regulated_genes-Gene_Names
Caption: Supplementary file2 (XLSX 25 kb)
Genes (637): SLC45A2 GPX8 MUCL3 HECW2 VEGFC HOXD11 SPATA17 KIR2DS5 STMN4 MGST1 LRRIQ4 ADGRG3 STUM PAX3 TRMT9B DYNLT4 TAS2R46 CLEC4A CD300LG SHISAL2B SPON1 TKTL1 FAM209A FRK PCSK1N GSDME RRAD PHACTR1 TPBGL DNALI1 NFASC H4C1 H2BC18 ANO4 ALX1 GPHRB SDC2 TBX4 CNR2 ANKRD61 PRRG1 LTK SHC2 TACSTD2 CAMK1G RFPL1 FN3K CLCNKB PRSS53 CXCL8 DNAJC25-GNG10 CALCRL PLCL1 PLPP2 ZNF98 HOXD10 SPDYA EN2 KATNAL2 LPAR3 COL23A1 PLPP3 DLX1 VAX2 LRRC75B EMP2 NWD2 TMEM82 ATP5MF-PTCD1 GNRH2 PBDC1 C1QL1 CAMK2N1 CDRT4 JMJD7 LYPD1 SLCO1C1 ELFN1 PLEKHG7 KLHDC8B DACH1 HOXA11 CC2D2B H2BC26 PKDREJ THBS1 GPSM1 KCNAB3 GPRC5C SH3BGRL2 LCAT MYLK2 ADCYAP1R1 KIFC3 NEK10 TRPM6 BACE2 PLCB4 RAB40A NRL LCA5 ZNF99 COL5A1 GRM7 CAPN5 THRB SHC4 MYO7A SYT1 TNFRSF10C SLC9B1 TMEM72 ZDHHC1 PTHLH ERP27 PRELID3A PRSS12 GLI2 CBLN1 CASKIN1 FOXL1 IFT20 UNC119B SOWAHA LONRF2 SMIM10 DRC10 SLC9C1 GIPC3 CIMAP1D IGSF22 DRD5 FBLN1 SLC6A12 NTN3 WNT11 EIF3CL INPP4B MYO5C FOXD4L5 NKAIN4 GASK1B SLPI RAB3IL1 HRK SNAI3 KLHL41 VIT ZNF57 IL1RAPL1 TLCD3B CCDC7 NTSR1 CCL4 TUBA3D TBX3 DEPTOR SHH KCTD16 WNT10A OR9Q1 C17orf58 AQP1 GRID1 GATA1 NUDT10 CYP21A2 C2orf72 H1-4 SH2D7 CFAP61 SSPN NEK5 HOXA9 MMRN2 FBXO24 GABRB3 NLRC4 H3C2 NT5E TMEM178B GBA1 ABCC2 EPHA8 HAND1 CORIN HNF4A CHI3L1 FBXL8 PTGDR2 TIMD4 SPATA31D1 HLA-DRA GABRQ UBAP1L ASIC2 OLFML1 NDUFA6 GPR25 FAM184B DMC1 CIMIP2B COL5A2 EBLN2 WDR38 PMF1 EGFR KLKB1 GIMAP8 CPE VN1R1 PROS1 ZNF404 MMD2 HOXC5 MNDA FOXL2 TMIGD3 LOC101059915 CAMK2A ADAMTS18 RNF217 P2RY2 PCDHB11 POU6F1 KCNG2 ARL11 HBQ1 NHERF2 MYCT1 GGTLC2 TSACC TMEM266 CCER2 GRAP2 GARIN1B FAM135A CORT MANSC1 ZFHX4 RHEX GLI3 IL26 B3GNT7 TBXAS1 SP6 SHISA4 LHFPL2 SURF1 ARHGEF4 HOXC11 TPK1 OCSTAMP ZFP3 H3-5 SLAMF7 FAM86B2 GALNT8 FA2H VCF2 MAP1B POR ATOH7 IGDCC3 TRDN CTRL NPHP1 GATA5 RNF152 COL26A1 FNDC10 OR6S1 FAM171B RNASE3 MTPN LRRN2 C6orf141 WNK2 NKAPL ALKBH8 PPL GJA9 ZNF532 NKX2-1 OTP NR4A2 PSAT1 EPHX3 EFNA1 CCBE1 TUSC3 ARR3 HSPB8 KCNMA1 CSF3 LRP3 GLT6D1 ESX1 ZMAT4 TBX1 CRYM RHOQ TFF2 TMPRSS13 FXYD6 CDKN2A SYT15 MPZL2 TMIE B3GNT4 HOXC13 HYDIN TNIP3 HTRA1 LMO1 ZNF205 TEAD2 PRAP1 C5AR1 SGK2 RAMP1 ANGPTL6 IGFBP4 ANKRD31 ALDOB LHX6 CSPG4 PCDHGA1 GJC3 KCNJ4 JPH3 HESX1 COL4A5 RANBP17 SGK3 C20orf202 PIGS SH3YL1 CATSPERE CKB INSL5 GPX3 CALHM2 PDE7B PCDHGA8 TGFBI SSR4 ZNF300 ZNF732 TJP1 GRB14 KCNJ8 POU3F2 HTR3B HOPX PTGIR GJB5 RHBG PDZD7 SIPA1L2 CFHR3 HACD1 POLR3GL COL21A1 LYLDT1 PNMA8A FCAR RAB31 TIGD4 HAS3 FES HSF2BP SLC17A7 CRTAM DUSP9 THBS2 SLC6A9 GPR17 ATP12A ZNF365 HMX1 CR2 MARK1 ATF7IP2 GPR171 LRP4 FGF11 PLCB1 ADRA2A LRMDA SCAND3 SYCE3 SUGCT DKK3 FBXL4 LRRC66 FBXL22 DNAJC28 TMEM53 CCL2 F8A2 MAP7D2 LCN10 FAM178B PTGFR CFAP20DC ZNF616 GAS6 SPATC1L SAA2 HOXC10 C6orf163 NCKAP5 NLGN4Y GDPGP1 LYPD6 ZNF471 C7orf33 MCC MOCS1 TEKT1 PITX1 PKIB ADGRA3 CYGB GATA4 KLF15 CHRFAM7A C1QTNF9B LOC730098 HSD11B1 FADS6 ZFPM2 SPMIP6 DMKN PCDHGA5 DOCK1 TACR1 STEAP1B ABTB3 SCIN MLPH KIF26A FRAS1 GSG1L ZNF442 HEY1 LDLRAD3 ZHX1-C8orf76 GOLGA6B FGFBP2 CCDC80 GLIPR2 FBXO47 CDC42EP1 PKNOX2 KCNMB3 MYL11 FSTL1 GRHL3 BARX1 AXDND1 CASR DRC11 CLCF1 SYPL2 HOOK1 LYNX1 SLC1A2 ODAD3 ID4 KCNH7 ZNF658 SPDYE1 CHST3 ANTXR1 KCNK15 TAS2R45 MMP17 SNTN HOXC8 HOXC4 NOVA1 MUSK RUNDC3A CD1A ANXA9 FRG1 RGS13 PCDHGA12 TNS1 RPA4 FAM90A1 QPCT ANKHD1 BTBD3 STAB1 PLEKHB1 LIX1 GPATCH4 H4C13 TCP10L FAM149A DPYSL4 CD4 HMX3 CHCHD10 MYH13 EHF RAB34 CSGALNACT1 MDP1 TET1 DMRT1 SOCS1 SLC30A10 SLC6A13 LGI4 CLDN11 BMP2 PCYT1B HOXC9 LOXL1 IVL ADAMTS19 SLC5A12 C21orf140 HOXB5 PRRG2 B3GLCT CYP2C8 TECTA C16orf46 TEKT3 TRIM10 GPC6 F8A3 KRT25 STEAP3 SPOCK3 NFATC4 BCL6B SMC1B BMPR1B CATSPERT HNF1B CPQ CHRNA3 ZDHHC22 MIXL1 PHOSPHO2 CACNA1H HGD HES4 AMOT ABCB4 GSTT1 ZNF773 ARHGEF15 COBLL1 ANKRD20A1 FAM50A SYT6 PDLIM3 KCNQ2 HUS1B ROM1 C18orf54 ZSCAN18 PMEPA1 EBF3 TPTE2 CCL1 FOXL2NB OPRK1 ZNF418 CREG2 ENHO EGFL7 NALF1 COX8C GRIN3A TXNDC16 LAMA4 SLC2A14 XKR9 CFAP144 CNTN1 TICAM2 MRAP2 MAGEA2B HOXB8 KITLG ROBO3 PXDN SRPX LRRK2 TDRD5 SUSD5 CIMAP1B PCDHB7 TTC22 URGCP-MRPS24 PRR5-ARHGAP8 BOLA1 DXO ARMCX3 SLC25A41 LRRC2 TMPRSS7 PIK3R6 MLLT3 SH3GL3 EOGT NXPE3 ZNF618 PABPC3 GRB10 ANKFN1 HRC TWIST2 ABCA6 PLAAT1 LRRTM2 AANAT ST6GALNAC2 ASS1 COL27A1 INSYN2B TNFSF4 SLC4A10 PLPP7 FRMPD3 ANP32E RUSC2 ZNF287 SDSL

Column: 403_2019_Article_2000.nxml--Gene_name
Caption: RNAseq and reads filtering, we mapped clean reads to reference genome by using Bowtie **2**  Top 20 significantly downregulated genes after TOX knockdownHOXC9PIGSTXNDC16GPATCH4CKBUNC119BANP32EGBAHOXC5HOXC4PRR5-ARHGAP8PORMTPNPMF1CDRT4SDSLCDKN2APCSK1NSURF1ZNF616
Genes (20): CDRT4 MTPN HOXC4 GBA1 TXNDC16 PCSK1N PIGS ANP32E PRR5-ARHGAP8 PMF1 CDKN2A CKB HOXC9 HOXC5 SURF1 UNC119B GPATCH4 SDSL POR ZNF616
